Paper: PMC7744576
Source: Rummagene, which extracts columns of genes from supplementary tables. Genes are given as human symbols even where the study used another organism, and not in the table's order.

Column: 41467_2020_Article_19814.nxml--Nearest_gene_s
Caption: The COPSACsevere study included **1**  Genome-wide association study results for childhood asthma with severe exacerbations: discovery meta-analyses for SNPs reaching genome-wide significance (P < 5.0 × 10−8) and replication plus combined meta-analyses for novel locusEAFGSDMBCDHR3HLA-DQA1IL33IL1RL1WDR36IL13FUT2, MAMSTR–
Genes (7): CDHR3, GSDMB, HLA-DQA1, IL13, IL33, IL33R, WDR36
